Paper: PMC12015493
Source: Rummagene, which extracts columns of genes from supplementary tables. Genes are given as human symbols even where the study used another organism, and not in the table's order.

Column: 41598_2025_98748_MOESM1_ESM.xlsx-SupTab4_LD-Supplementary_Table_S4_Linkage_disequilibrium_between_SNPs_located_on_the_same_locus_and_gene
Genes (7): DHX35, GLI3, KIF6, PAX3, PDE8A, ROR2, TBX3
